Source: Rummagene, which extracts columns of genes from supplementary tables. Genes are given as human symbols even where the study used another organism, and not in the table's order.

Genes (16): GOLGA8F NUAK2 OCA2 PRSS51 MREG C8orf74 SAG CFHR3 GDPD4 PRPH2 SLC15A3 TYR MEAK7 AMPD2 GMDS RHO
Column: PCMR-38-0.nxml-TABLE_1-Gene

Paper: PMC12254877
